Paper: PMC6778137 (part 1 of 2)
Source: Rummagene, which extracts columns of genes from supplementary tables. Genes are given as human symbols even where the study used another organism, and not in the table's order.

Column: 41467_2019_12507_MOESM12_ESM.xlsx-Sheet1-Gene_names
Caption: with either CIT-K or control siRNAs (Fig. 1c, Supplementary Fig. 1, and Supplementary Data **2**)  Supplementary Data 2
Genes (1628): ITPR3 PARP1 MORF4L2 LMNB2 SLC25A10 TM9SF2 TAB3 SYNE2 LEMD3 EWSR1 CYFIP1 SMAD4 EIF5B PIGT IPO5 RRM1 ATXN2 EDF1 SNRPB2 CCT5 TRA2B PUM2 TP53BP2 ATP5PD CKAP2 CANX NDUFA9 ALDOA CEPT1 SNRPD2 STT3B NUMA1 ARHGAP21 NUP62 NHSL3 SNRNP70 HARS1 VTI1B ZC3H4 DST RBM28 IFI16 ABCF1 INTS3 RPL4 PWP2 COPG2 SCD DDX56 NKPD1 MT-CO2 MYADM ANXA1 CHPT1 BTF3 AHCTF1 SLC25A4 HADH GCN1 NCAPD2 CYCS SND1 NTPCR COBL NIPBL TCF20 KRT19 HNRNPC EIF3F ACOT9 PSRC1 NUCB1 SLC3A2 MFAP1 MCM7 ASCC3 NDUFA2 H3C15 FEN1 CKAP4 RBM19 RPS14 DIPK2A RBBP6 MED1 SLC35E1 SAFB HAUS6 PHB2 FIP1L1 DHX36 KIF18B PRRC2B DSG2 RPS29 SMCHD1 UQCRC2 USP39 HELLS BZW1 AP1B1 HDLBP DEPDC7 PPIH PRDX5 NES ACTN1 RUVBL1 MOGS MRPL17 EPS15L1 ANAPC7 COPZ1 MISP RPS10 SUPT5H EDC3 HMG20A PAM16 ANK2 SIRT6 OAS3 CENPH RPS13 TOP1 EHD2 KRT25 TMX2 MACF1 MPDU1 SRPRB URB1 SRSF9 CKAP5 ILK BAP1 CCDC124 DERL2 XXYLT1 RAVER1 RPL13 NUP188 RPS3 BANF1 PNN SAMM50 WDR36 RPL10A SNRPF NPM3 RAPH1 ALG8 NUP93 PIGU DNAJA1 NRM AP3D1 LARS1 PDHX MYO1G RPL24 PHKB TOP2B PUM3 TOP2A VCL PRPF38B TBL3 GTSE1 PPP1R13L NONO RPL18 SLC25A11 SSR1 RPL18A MARK2 HTRA2 TUBA4A U2AF1 AFG2B ENTPD8 HMGA1 MAP7D1 EMC10 BAZ1B NCOA5 KRT10 TECR EPRS1 TAP1 MUC5B TARS1 HNRNPA1 WASF2 KIF2A IPO4 NUFIP2 PYCR1 RPS26 ENY2 SRP72 TRA2A URB2 RPL28 ETAA1 SHMT2 NDUFAF3 HNRNPA2B1 KHDRBS1 BAG2 SLC75A1 MRRF SLC16A6 CA2 IDH3A SPCS1 COX5A CHTOP KIFC1 PIGS NUP37 GIGYF2 CAPZA1 CNOT1 CLPX SPTBN2 ALYREF SRSF1 NMD3 ARHGEF2 RRP1B MRPS23 KATNAL2 FLNA SEC61G GPX8 KIAA0753 CHAMP1 DLGAP5 NIP7 ALDH3A2 DHX29 IVD SLC33A1 RCC1 MICOS13 RBM8A PBRM1 HSD17B10 NOL8 RSRC2 SMARCA5 ABCF3 DKC1 CORO1B FXR1 KRT18 PKN2 PC SPTBN1 SBNO1 MAGT1 HNRNPAB CTNND1 IQGAP1 VRK3 SERBP1 RPRD1B HM13 CTNNBL1 SPEN PGAM5 SEC23B H1-10 MATR3 FH COPA U2AF2 TRAM1 GFPT1 CACTIN GTF2E2 RFC1 AGPS RPS23 NUP205 TSLIG3A SNRPD3 CPSF2 CLDN12 FIG4 PFKL TUBB4A STAG2 SF3B3 RPS24 MTCL1 AGMAT RPS19 PSMB2 PIGX LMO7 KARS1 U2SURP LSM12 TMEM161A TMEM214 CDC20 SREK1 YBX1 DECR1 TPR CAND1 VAT1 YIPF6 ANXA5 CLTC RPS12 RPL38 TFRC SEC63 SYNPO RFC3 AGPAT5 NPAP1 RPL12 AP2M1 RPL27A ATP5PO MDN1 PDS5A KRT73 TUBA4B STAT1 EDC4 AP1G1 SYNCRIP BAG3 EIF4ENIF1 EEF1G UQCRQ PATL1 TMEM109 PAK4 WIZ LSM10 PA2G4 GPAA1 VCP IARS1 NOL6 DGAT1 RBM12B CHD4 LANCL1 ADAR PIN4 FASN BMS1 PPP1CC PPAN RPLP1 CCDC86 ELOVL5 KRT77 UGGT1 HNRNPA0 MTG1 HSPD1 TMCO1 COMMD2 MTCH2 COPE HYOU1 CSTF3 UBAP2L MRPS31 ACADVL C3 DDX47 VDAC2 FICD ATPAF2 KIF18A EVPL SRSF11 LRIF1 CDIPT REEP3 TMBIM6 UTP3 NUP88 SNRNP40 CTCF MAN1B1 HSPA5 COPB1 RPL29 OLA1 DSG1 NCAPD3 TKT NCOR1 RACGAP1 TUBGCP4 CCDC146 GGCX EIF3D DYNC1I2 UBE2I MCM5 CCT3 DEGS1 NDUFB1 CERS2 SART1 GTF2F1 RPL9 HLTF CCDC22 SELENOI MRPL14 SLC30A6 LMNA YWHAE RFC4 EZR RNF214 SEC24C EXOSC3 MVP SLC25A6 PRPF3 CHMP1B EIF3E SUPT6H RPL21 DDX17 RPS18 REEP4 EEF1B2 LIMA1 BRI3BP IMP3 SURF4 RPS5 RCN1 NOP9 KRT24 AGTRAP NOC2L BMAL2 EIF6 CDK12 PIK3CG DHX15 ZC3H11A STIM1 COPG1 SNRPE GAPDH RPS21 ACTR2 VDAC3 TMEM209 MYH10 RPL22 SEPTIN10 TSR1 MAP1S MSH2 MACO1 RRP9 HNRNPM ROCK2 DIDO1 MTOR DIS3 CLUH ACTBL2 EMD MYH14 TUBB3 SLC25A19 XRN2 ACOT13 TRIM33 PRPF38A SRRT UPF1 IRS2 EEF1D GNL2 RRP7A GPRC5A MED14 CLIP1 NIPSNAP3A ATP5F1C KMT2A NUP107 RPS15A ARPC1B IGF2BP1 TCEA1 RAB11FIP5 HNRNPH3 ASNS MTCH1 KIF20A DDX55 SEH1L HSP90AA1 ABCF2 VAPA SKIC3 SPTA1 KIF5B DDX42 PYCR2 ALG6 ZC3H15 MCM3 GTF3C4 ABCB7 NOP10 DNAJA3 ADSL NUP43 FADS1 ACLY HACL2 CSRP2 DNAJA4 RPL35 XRCC5 PTPRF RRBP1 USP7 NDUFB4 CAPZB AIMP1 UTP25 MTO1 HRNR DLD EMG1 APOOL EMC4 INPPL1 GOSR2 SNRPD1 RPS27L ARPC2 RBM33 AP1S1 UGGT2 YARS2 PTDSS1 MRPL47 HIGD1A RAD21 DNAH9 EXOC1 ACIN1 NDUFS2 AICDA PDCD6IP DHODH WDR3 POLR2A NARS1 RAB8A ZFC3H1 PDLIM5 PARVB NUP54 DNAJC8 RANGAP1 DIP2B TMEM161B VPS29 NGDN CLCN7 TMEM41A CPT1A PRPF4 PCID2 LMNB1 ABHD11 SRSF6 NUP153 AKAP9 DDX52 RPL7L1 ILF2 RPL23A H2BC13 SGPP1 CLPTM1L TBK1 ENO1 NXT1 DNAJC11 LRRIQ1 EIF4G1 MPHOSPH10 VPS45 AHNAK CCT2 RCC2 PRRC2A SF3A2 MT-ND5 PRPF8 RPL3 MED8 SLC38A6 ABCC1 KRT8 GIT2 ACTR1A BYSL ORAI1 RPL8 PFKM MOV10 XPO1 SACK1H RPL7 RBM26 NCOR2 HCFC1 MBOAT7 AFF4 EIF2A NAT10 MPLKIP SEPTIN6 LASP1 PIGH DAP3 CCT7 NUP58 IDH3B PAICS DNM1L DDX46 DNAJB1 SLC35D1 UTP4 CARS2 NHEJ1 KLC1 SEPTIN9 BCS1L MCM3AP DDX24 LEP NUP214 SLX9 PLOD3 PQBP1 PKP3 RPL36 RMP64 TK1 HSP90AB1 ALG3 TTK CSNK2A2 PSMD7 ZC3H18 UTP20 NOLC1 DHX9 RNF40 ATAD3B TTN KRT75 GLE1 USP10 KIF22 NEDD1 GIT1 APEX1 VRK1 CORO1C YLPM1 ESYT1 SEC16A EIF1 SLC39A7 CCNB1 H2AC21 PCF11 VASP TUBAL3 PRPF19 CENPV HEATR1 EIF1B COX6C PAF1 ARHGAP31 SLC27A2 ANKFY1 FKBP11 SRSF10 GLYR1 SF3B1 TMT1A LAMB3 RTCB LDHA CR1L NUCLEOLIN VARS1 CCDC127 MRPS34 TNFAIP2 DHCR24 LPCAT3 ACSL3 MTHFD1 ABI1 HAUS2 TM9SF4 DEK KRT5 CAPRIN1 CLK3 FOSB HNRNPD ABCD3 SLC30A7 TMEM201 TUBB4B OXA1L H1-5 MAP2K3 RPL7A CROCC SVIL RBM3 CIRBP FTSJ3 ATP5F1A NUP160 DERL1 PRKAR2A NDUFAF2 STX5 NUP210 MAPRE1 FAM204A ACTB UMODL1 VDAC1 ZNF326 VPS37B DPY30 DHX38 UBR5 PSPC1 MRTO4 ATP5ME SRP68 EIF4A3 COPB2 LMF2 AP2A1 C8orf33 CCDC47 C9 KIF4A ATP13A1 TANC2 EHD4 AURKB SNRPA1 SCAMP3 SEC13 TOX4 BUD23 COBLL1 HACD3 NDUFB10 RPS20 SPCS3 BRD4 SLC38A2 FAM120C ARL6IP6 DDX50 KRT1 SNRPA GOSR1 ZFR NDC1 GSTK1 SAC3D1 RNF34 IKBIP CHD2 SLC16A3 NOL10 AHNAK2 CPSF7 G3BP2 AP2B1 RRP12 PRR3 CFL1 CPSF3 RPS7 STT3A SF3A3 EML3 LYZ MACROH2A1 EIF3B MTHFD1L HMMR KRT84 ATP11A ATP5F1B GPAT4 PRDX2 RAB10 API5 RBBP7 NAP1L1 PKP2 NXF1 PDCD10 HDHD5 AGPAT2 MGST1 DHX30 PHF3 SKIC8 FANCI RIF1 BCLAF1 BCL9L GOLIM4 SLC35B2 CPEB4 ZNF638 EFTUD2 FLII PDLIM7 DNAJB11 GARIN5B RPL5 ZC3H14 KLC4 CTTN CLN6 RCOR1 HSPB1 SNRPG NNT TUBB6 QSER1 SOAT1 MRPL53 INCENP MAP1A EXOSC2 CSPP1 DHX16 ITPR1 MDH2 ZNF83 EBNA1BP2 PCNT CRIP2 DDX23 GALNT2 ASPM ZMPSTE24 HBA1 SSBP1 EMC7 GOPC NSUN5 RPS3A PALLD ASPH INTS2 KRT17 SPCS2 AAAS KIF2C RPS8 EXOC7 KLC2 NUP133 RPL34 HNRNPL TMEM43 ACTG1 GHITM PIK3R4 DDX6 RPP30 RPS15 ERH LUZP1 TMEM205 PARVA CSTF1 RPL30 CEP170B ANLN ESRRA KRT85 RBM14 VPS52 HNRNPK ATAD1 PIGK ALG9 MAPKAP1 KRT82 NUP98 RPL13A EXOSC10 TRIM4 MAD1L1 HSPA1A HAUS8 CEP55 RBM15B CHLSN OCIAD2 CEP43 HMGB2 PIGQ SYNGAP1 EIF3A ABCC2 EXOC4 CNIH4 CSNK1A1 SF3B4 PTBP1 MSN MYO1E CBX5 SORD SF3B2 MRPL40 DNMT1 RPL17 RAD50 SAFB2 TUBGCP6 SEPTIN7 CD2BP2 RPL27 CYC1 DNAH12 CCT6A MRPL46 SAMD1 KPNB1 DDX18 NOP2 NDE1 CACYBP SSRP1 USP8 DDOST VPS13C EHD1 SRPRA NOM1 SLC27A3 WDR82 HSP90B1 GRK6 SLC16A1 NT5DC2 TAF5 TMED5 YIF1B SLAIN2 SMPD4 HSPA8 MED15 RPS27 ZNF207 OSBPL8 ABCD1 NCAPH PPP1R10 KRT7 GNL3 RPS6 CCT4 FUS TRIM29 SIPA1L1 IMMT PSMD13 IFI35 RPL37A LARP4 ALDH18A1 RPP38 THOC2 EMC2 DOCK9 SEC22B KIF23 DIMT1 ZWINT SERPINH1 NCOA1 PDS5B DYNC1LI1 KRT79 SMU1 SSR4 HSPA9 SLC2A1 PRDX1 EPPK1 CEBPZ NMT1 CDC5L TRIO TANC1 CISD1 SPC24 IBA57 SMC6 TRIM28 DHX8 YTHDF2 TAF15 FERMT2 MYH9 DDX21 MCM4 SEPTIN8 CTNNA1 RPL35A GAK SRRM1 RAE1 MEMO1 CHD7 DARS2 TMEM115 WIPF2 COXFA4 BCAS2 RCE1 DONSON NUDT21 CLASP1 RPS25 FARSA FGFR2 AGPAT1 SACK1D ERBIN NUSAP1 SRRM2 PI4KA RPS6KA1 ALG5 LEO1 KAT7 RARS1 PRP4K DOCK5 ANP32B LSM4 TRIM25 ARG1 SLC16A7 CDKN2AIP STOML2 ORC2 KNSTRN CAD NELFE FKBP3 CHCHD3 TJP1 LAMA5 CSRP1 ARL6IP5 NME3 BIRC5 EP400 CASP7 SMC4 CDK13 ZC3HAV1 CPSF6 FAM162A RPS11 CYB561D2 SDCBP ERMP1 NFIC KTN1 MMGT1 RFT1 DAD1 GNL3L ARHGAP17 SLC30A5 DSP DNM2 EIF3L UBP1 RNF213 MAP7 SCYL2 DHCR7 ACAA2 PIGG GOLGB1 SF3A1 DDX54 PHGDH NCLN NOP16 LONP1 PRKDC HSD17B11 HNRNPA3 KCNAB3 SLC67A1 TRIM27 SON AIMP2 SF3B6 MYO1B RSU1 RBM27 VPS35 GPR180 RBM15 HSD17B4 COMMD1 RALY ICMT WWOX CCDC51 CHD8 RNF20 AURKA TMED9 SSR3 ARFGAP2 RDX RPS28 NCAPG CENPF ABLIM1 NEMP1 NCOA3 BAZ1A ANP32A BCAR1 SLC25A13 UNC50 MINK1 UTRN ELAVL1 NDC80 RPL15 SQOR PES1 SORBS2 ARCN1 NCAPG2 PDCD11 MCRIP2 CEP350 DDX27 NCEH1 CIT HIP1R RPLP0 BZW2 OSTF1 KIF14 PELP1 ACBD5 NOC4L TUBB1 ACACA PRPF40A EML4 XRN1 PLK1 PPP1R21 ITSN1 NCBP1 ATP5PB KPNA2 KRT6A RPL14 EIF3H WBP11 RSPO4 CNOT3 LBR PRPF6 LMAN2 SMTN UBAC2 ATXN2L NOC3L SNU13 SEC24A SLC27A4 ACTR3 IGF2BP3 FBL CPSF1 EIF4B TMED10 KRT9 MACROD1 SPMAP2L MYL6 ERC1 MAK16 PACSIN3 IK TOR1AIP1 DNAH10 TFAM RALGDS C1QBP GAR1 ATRX COL7A1 MRPL49 PTRH2 ARPC3 PCBP1 OPA1 THOC3 DHRS7B SLC35A2 ETF1 MRE11 EMC1 GTF2I CDK1 RUVBL2 DIAPH3 CLASP2 COX15 SYNM CDC42BPB ESYT2 TUFM PRRC2C C1QTNF4 UBXN11 TGFBRAP1 NIPSNAP1 TUBA1C RNPS1 ELOVL1 SLC25A3 RPN2 KCNK1 SRP14 SKIC2 CDCA8 UBE2S HGS ACTN4 WDR43 PPIB COL12A1 PLP2 MTDH DYNC1H1 PTPN23 SPTAN1 PFKP SNW1 DDX5 TCERG1 EI24 HADHA CAMSAP2 MGST3 TPM2 POLD1 PHB1 NPM1 MYBBP1A SLTM RANBP2 SSR2 EEF2 TMTC3 MKI67 NDUFS8 THRAP3 DDX1 H1-0 SDHA XAB2 PDHA1 RAI14 RBM10 CS ILF3 TRMT112 TIMM44 RPL31 SASS6 SEC23A H4C1 TCOF1 SYMPK RFC5 EIF2S1 LRPAP1 SHPRH RPL19 NOL7 NASP NHP2 SPC25 MGST2 ATN1 PDIA6 CALD1 SUN2 RAB13 EIF2S2 RBM5 FARSB PUM1 MT-ATP6 MLEC LYAR UBTF LRPPRC BCL10 ALDH16A1 SFPQ KRT13 TMEM126A RTRAF MAP7D3 HUWE1 CCDC50 EXOSC6 TUBGCP3 GTPBP4 DNAJC17 VKORC1L1 RPN1 PLEKHA5 GPR39 MAT2A FKBP15 RNF5 TGM3 CHERP SUPT16H SPOUT1 LEMD2 TUBA1B TIMM50 SDF2L1 EIF3I RSL1D1 RPF2 PTER UBAP2 VIM TUBGCP2 KIF11 NOP14 RACK1 SRSF3 EIF4G2 PPL CC2D1A BAIAP2L1 PABPC1 HACD1 HACD2 UHRF1 DPM3 SYDE1 NINJ2 CKS2 PPM1L CUL3 SUMO1 VIRMA DOCK1 CAMSAP3 HP1BP3 ASS1 XRCC6 TMPO MTREX HNRNPU KIFC3 RGPD3 SEC61B NOP58 WASHC5 MRPL4 PRSS1 SYNE1 RPRD2 WDR75 HK1 RPS9 KRT76 VPS26A PLOD1 KRT6C G6PD MAP4 TSLIG3B COASY TUBB8 PDCD6 ITSN2 TRAPPC6B NUP155 SEC31A PTPMT1 EIF2D PRPSAP1 KIAA1217 ERGIC2 MYO18A BPTF S100A10 PPP1R8 DDB1 PARP9 SEC24B PPP1CA DRG1 CHD1L RPS4X UTP14A TROAP RER1 DNAJA2 SCAF4 NDUFA12 THYN1 SBF1 JUP PUF60 STOM EIF3M ARPC4 KRT16 CEP250 DDRGK1 BUB3 FAU NIPSNAP2 DPM1 DNTTIP2 FOXC1 GOLT1B RBM6 CHTF18 EEF1A2 RPL23 PRPH RPS2 MCU C12orf57 SMARCA4 ZRANB3 PIGO LCLAT1 HNRNPH2 WARS2 IQGAP3 YWHAQ SCFD1 KIDINS220 DHX37 PPP1R12A PHF6 BRIX1 PTGES RPLP2 SF1 TEX10 CPS1 MYOF TRMT10C SMC3 SLC25A5 COLGALT1 TUBB CEP170 ACAT1 SBDS RPL6 TMCO5A IWS1 TMEM33 ENAH NUF2 CPVL RPS6KA3 RAN SEC22A FLNB LARP1 RFC2 HSPA14 NUP35 SMC2 EPHA2 PPIL1 SMC1A NUP85 SPAG5 MTCL2 NUP42 CD2AP SUB1 SNRNP200 NACA ODF2 SRCAP NIFK ATP5IF1 TLE3 ACTR1B RBM39 POLR1C RPL32 PLEC DIAPH2 PAXBP1 HADHB SRSF7 DNAJC9 DCTN2 ATAD3A EIF4A1 MYO1C RPL11 GTF3C1 QPCTL AFDN NOP56 ARGLU1 CEP41 ELOB SFXN1 LRRC59 CSE1L SRD5A3 ATP5MG MYPN AIFM1 LONP2 EMC6 AATF LPGAT1 NDUFS1 DHX33 PICALM KRT14 EBP TMEM245 THNSL2 UACA JAGN1 NDUFA10 AQR CDC42 STXBP1 EMC3 NDUFS3 TEX28 ECH1 LLPH TAOK2 RRS1 H1-2 RBM25 SFXN3 AGFG1 SLC38A5 TMEM223 MRPS22 THEM6 CYB5R1 SRSF5 PLRG1 APOB CDC73 OAS1 RPS16 KRT80 DYNLT1 PABPC4 MTMR12 SET KRT2 PRC1 MSH3

Column: 41467_2019_12507_MOESM14_ESM.xlsx-midbody_proteome-Gene_names_primary
Caption: in telophase revealed a complex midbody interactome comprising almost 3000 proteins (Supplementary Data 3, **4**)  Supplementary Data 4
Genes (1912): KIF18B DNMT1 APOBEC3B SF3B4 NCLN PCBP3 WASF2 CBX5 EHD4 ABCC1 NUP188 DPY30 EIF2A TMEM201 CEBPZ LIMA1 SBF1 FBL DDX5 EHD2 FH ATAD3A ICMT MTREX PNN LASP1 TARS3 FOXC1 WDR36 PRKDC MARK1 ARPC4 RCC1 TUBA1C PRDX1 HSPA5 PFKM FKBP3 PALLD CENPF SUPT6H MCM7 STAG2 RAPH1 AFF4 SORBS2 DDX4 MRPS34 PI4KA TMEM205 CTNND1 DDX23 EXOSC3 NCOR2 XRN1 CD2AP MGST2 RCE1 CENPV BRWD1 CCT6B ARHGAP17 SEC24B ACTBL2 SMARCA1 C8orf33 CSNK2A3 HNRNPH2 SCYL2 SNW1 SEC24C EIF3CL ATN1 NUP42 MT-CO2 SRCAP COMMD1 NOL10 CBX3 LARS1 VPS45 ATRX MSH2 EMD SVIL RPL26L1 HMG20A MYO1E YWHAE VAPA PIGO RALY AP3B1 NUP133 PRPF38A CDK18 IPO4 BMS1 TFRC DHX36 RBMXL3 SLC16A7 ZNF326 THEM6 RAB6B NCBP1 DNAJC11 GTF2F1 ALDOA MOGS RPL13A SACK1H SMC4 PTGES APOOL RSL1D1 RBMXL1 TMEM115 EPRS1 ENO1 MAP4K4 GNL2 DDX47 TRIM27 ACTN2 FARSB MRPL40 PHB2 DEGS1 ATP5PO SMC2 FASN EIF3H ACIN1 CAND1 CKS2 PIK3CG PTBP1 KLC2 SUN1 TUBGCP2 ARFGAP2 EIF3L SRGAP2 TRIM28 SEPTIN6 GOLGB1 PPP2R2D EPS15L1 UTP25 PRPF4 UHRF1 HNRNPL BCL10 HSPD1 DONSON FAU PSMD13 PYHIN1 DSG1 ZNF207 RPL10A LYAR ATP11A MAPKAP1 NOC3L CCNB1 RPRD1B CLPTM1L APOBEC3A ATP2A2 DIAPH2 DDX19A NUP107 CEP170 RAP1B ARHGEF2 RPL21 PA2G4 TUBGCP6 SMARCA4 RPS5 NEFL MYL12B NUP98 PKN2 DNAJB1 SLC25A4 SRSF6 HACD1 RIF1 EIF4ENIF1 TGM3 MRPL4 GPHRA ASS1 DIAPH3 TTK DECR1 KIDINS220 NDUFS2 SYNE2 EIF3C MKI67 ABCD1 CUL4A RBM23 MYO18A COXFA4 MRPS23 REEP3 H2BC12L MAFG MSH3 DHX16 SLC39A7 SF3A1 SNRPA1 HSPA2 TAB3 RPS28 COL12A1 GOLIM4 ACTA2 EIF4A2 MYL6 RPP30 RPL36A AGR2 NUP210 RAP1A HSD17B10 SMARCC1 H1-0 PDCD10 DYNLRB1 PCNT CEP55 AQR HNRNPR EVPL PLK1 HNRNPK CSRP1 YY2 CDK3 ATP5MF MCU MYADM RPL34 CCDC124 RPL7 NDUFAF3 NDUFA5 NCOA5 UTP20 SFN RPS19 C3 C12orf57 CKAP4 KLC4 CHTF18 ELOVL5 FADS1 ABCF1 DNM3 MTCL1 TMCO1 RAB8A ZMPSTE24 ANP32A INCENP PUM2 DNAH10 MYBBP1A HNRNPA1L2 PTER DHX8 FIG4 NIPSNAP1 RBMXL2 CDK1 SFXN1 SPCS2 HIP1R RPS21 CYCS KIFC3 IMP3 NEFH MCM3 PKM SCD NDUFB1 LARP1 MACROH2A1 ALG10B NOMO2 CDK4 NUP43 THNSL2 NDUFA13 TCOF1 GARIN5B USP7 ABI1 MYH10 MT-ND5 TUBA1B H2BC3 SACK1D ZC3HAV1 MACO1 DDX50 DDX46 TUBAL3 H3-4 SPTB PCBP1 COL7A1 UNC50 MAP7 CCDC22 ANXA1 RAE1 DPM1 DHX38 DIDO1 CHMP1B SEC61A1 NOL8 NUCLEOLIN ABHD11 ZFR RPS26 EXOSC10 RPL10L LSM10 CDIPT MRPL53 TMEM245 NELFE SNRPN AP2A1 DHCR7 H2BC15 CCDC86 RPL5 TECR NES SBDS ERGIC2 RACK1 AGTRAP LLPH EHD1 PABPC1 STT3B RBBP7 CDC42 DPM3 YWHAQ RPS3A MZT2B AHNAK VKORC1L1 BANF1 DNAH9 EIF1B SPTBN1 PPP1R13L EML3 F2 EIF2S1 WASHC2C RARS1 CPT1A PICALM GPR39 EDC3 EIF2S2 ATP5F1A EPHA2 UMODL1 NUMA1 XRN2 NOMO3 ZRANB3 NDUFB10 ENY2 ALDH3A2 HLTF SNRPD1 DSP H2BC9 MRPL49 DIMT1 THRAP3 DDX19B PRSS1 CORO1C PAF1 CPVL CNOT3 TNIK CDC42BPB BAZ1A EML4 SLC27A3 PAK4 SUPT5H SUMO3 HNRNPM DDX6 RACGAP1 CYFIP1 API5 DNAJB11 PPP2R1B SLC25A10 CLASP1 GPHRB KIAA1217 RFC5 LONP2 FARSA NUP37 YLPM1 RPL35A RPS16 PPP1R12A CSRP2 TMEM223 CLTC ABCF3 EIF4G1 GTPBP4 GLUD1 AP2B1 MAP7D3 IDH3B PBRM1 RPS29 OXA1L VPS29 BRIX1 RBM33 PTPRD KCNAB3 GPR180 RBM3 TRA2B TK1 HCFC1 SLC25A6 RBM26 USP39 NPAP1 STAT1 SLC35A2 NXF1 KAT7 SND1 PABPC3 H2AJ UTP14C SERPINC1 HDAC1 MGST1 SNRNP40 COLGALT1 MCRIP2 MRPL17 NDUFB4 YARS2 MCM5 SLC25A19 H2AC14 COPG1 KARS1 STIM1 TROAP CLTCL1 NIPSNAP3B MYO1G DLD SLC30A7 UBE2I TUBB2A DHX29 AP3D1 CTNNBL1 NCOA1 PPAN TMED9 DHRS7B HAUS2 NMD3 NUP54 ELOB PTBP3 ALDH18A1 CIT USP10 CISD1 HDHD5 ZC3H11A DNAJA1 CUL4B BCL9L PSMA8 DDX39B RPS24 SARNP CHTOP NOC4L XRCC5 PUM1 RPL17 LUZP1 SRRM1 TRIM29 LDHA NIPSNAP2 ACTR3C C11orf98 IDH3A TMEM41A AGMAT ACAA2 AHNAK2 RBM10 UGGT1 RPL18 CNOT1 DYNLT1 RPL12 RRS1 ANKRD17 KIF20A HEATR1 ARG1 MAK16 RPL38 TSLIG3B MYL9 CDK2 SDCBP TFAM CDK11B PDLIM5 HACL2 TMED5 MUC5B RPL26 RBBP6 RPSA H2AX RPL8 CSTF2T BZW2 U2AF1 RPL27A RPS11 LARP4 SNRPD3 MAP1A OSTF1 RNF20 KPNA6 MAGT1 RAI14 CSTF1 RPS6KA2 CHLSN SNAP91 AP2M1 CSE1L TIMM44 H1-1 RBM15B NARS1 NUF2 SEC24A MED8 EXOC4 DOCK5 TSLIG3A GLE1 ORC2 SNRPB ACTA1 BAZ1B GALNT2 RPL23A MGST3 G6PD NACA APOB TAP1 TOP1 LEP CENPH DNAJA3 HSPB1 MYL12A STX5 NEMP1 SEC61A2 EWSR1 ELAVL1 HAUS8 ARGLU1 CLCN7 SMPD4 URB2 NOM1 POLDIP3 ARHGAP21 APEX1 TRMT10C PHB1 SLC38A2 CHAMP1 SCAMP3 PKP2 SF3B2 DSG2 MAP4 VDAC3 EIF2D RBM39 DYNC1I2 SFPQ NDUFS3 RAB11FIP1 INPPL1 RPS6KA3 UTP4 CEP41 FKBP11 MCM4 NUDT21 DHX15 CAMSAP3 SF3B6 TBL3 SEC63 LUC7L2 COPB1 LMF2 ATPAF2 YWHAG H1-2 PRPF8 NCOR1 RPL22 SF3B3 CNIH4 PPP1R8 ERH SEC31A PPIL1 COBL NXT1 RAN HNRNPA0 SRSF10 LPGAT1 DES PPP1R21 WWOX RBM15 GPAA1 HNRNPC FANCI NDC80 RANBP2 SRP68 MBOAT7 PUM3 NUP205 MPDU1 SRGAP2C CACYBP CEP43 NCAPD3 NNT PCBP2 LUC7L SRSF4 EMC6 NGDN CAMSAP2 RPL30 CCNT1 SOAT1 NOP9 SNRPD2 UBAP2 SNRPG SLX9 IGF2BP3 RPL31 TUBB1 MORF4L2 RPL22L1 SCFD1 ALG10 MDN1 LYZ AGPS RAB39A RPS23 AAAS PGAM5 SLC25A3 GIGYF2 GATAD2A ALG5 DDX3X HRNR KIF14 CORO1B HELLS RAB13 YBX1 RRP7A PHKB ABCC2 BCAR1 RCN1 ITSN2 ERLIN1 NUP160 NMT1 DDX54 NONO ECPAS CTCF SLC38A6 THYN1 FERMT2 MRPL14 SEC11A MYL1 MED14 WASF3 RPS6KA1 CDK15 NOP2 EIF4G2 DDX1 ZC3H15 KIF2C SLC33A1 UGGT2 SYNGAP1 XXYLT1 ESRRA MYOF ACTG1 MYO1B KTN1 SUMO2 RRM1 TKT IK CS MTOR RSPO4 ANKFY1 DGAT1 PPP2R1A H1-4 ZC3H18 SEC13 PLP2 PFKP SLC27A2 G3BP2 HGS RBM28 ANKHD1 CDK17 KPNA2 SRSF7 BIRC5 KIF2B NDC1 FOSB CYB561D2 AGPAT1 EIF5B EIF1 PDCD6IP CCDC51 TCERG1 NUCB1 CAPZB NUP35 IPO5 FICD GCN1 SRPRB RRP1B ADSL SNRPB2 CALM3 ALG6 RANGAP1 SMC1A FAM50B EBNA1BP2 TMEM214 OAS1 SNU13 DDX39A IGF2BP1 BAG3 RPS4X KATNAL2 XAB2 PRPS1L1 WIPF2 GPX8 DOCK1 IQGAP1 H2BC12 TARS1 CD2BP2 DOCK9 NIFK RPS8 BTF3 DDX21 NOL6 RGPD1 SRP72 TANC2 CYB5R1 RAB11FIP5 MTG1 RPL37A MINK1 TRA2A EMC1 ITPR3 BCS1L TCF20 IFI35 EDF1 SEPTIN9 ZNF638 HSD17B4 HTRA2 CKAP2 EMC2 FGFR2 SRD5A3 UBA52 SPC24 GRK6 RGPD2 SRSF2 NDUFA9 LCLAT1 UACA RBM14 MDH2 CEP350 QPCTL TGFBRAP1 SREK1 BRD2 AATF RPL32 TAF15 ATP5IF1 SSR1 ST13 DKC1 SEPTIN14 HADHB RFC2 DDX55 CDK14 SUN2 RPP38 KMT2A PAICS HNRNPAB SMU1 ITSN1 CBX1 VDAC2 DLGAP5 DCTN2 PPIH TLE3 RPL35 REEP4 ERBIN PRPS2 KIF4B SMCHD1 GIT2 SSR4 NAT10 ZFP42 MAP7D1 RBM27 SRP14 DNAJA2 SPAG5 KIF18A MTHFD1 TPX2 SRSF1 ACTR3B GOPC YWHAB BYSL YIF1B H2AC25 CTTN PDLIM7 HP1BP3 U2AF2 NME1 PHIP HSPA14 EXOSC2 SMARCC2 RPL29 PRPF19 CHD7 RNPS1 ZC3H14 NHEJ1 H2AC6 TRAPPC6B KPNA1 GFAP TUBA4B TMX2 ARL6IP6 GOSR1 CALD1 TUBB3 SLC25A31 NCAPG2 ATP5MG TRIM4 ANLN RPS17 MTCH1 RAB10 FLII RRP12 VTN POTEF VPS13C CEP131 SLTM ABCD3 CRIP2 WASHC2A EIF5A RCOR1 SLC35D1 SMARCA5 BOP1 H2BC18 CAPRIN1 SRSF9 HDAC2 HNRNPF SUB1 CHERP COASY EEF2 EBP PRPF40A PSMA7 PTRH2 PARP1 CHD3 PTPN23 DEPDC7 NCKAP1 SFXN3 NCAPD2 RPS2 LRPAP1 GAK HNRNPH1 KPNB1 RBM19 NCAPH VARS1 ELOVL1 DDOST ATXN2 RBMX PTPMT1 NUP214 RBM8A TUBGCP3 PIGK MTCL2 DRG1 RGPD3 TPM1 TOX4 KIF22 EFTUD2 TUBB6 WIZ FIP1L1 DDX27 FUS SEPTIN10 FAM204A EEF1D ENTPD8 LEMD3 SRSF3 BMAL2 EP400 ACBD5 IVD PPP2R2A H1-5 RPS10 ATP5PD PRPS1 H3-5 TRIM25 HYOU1 TUBB DDX24 PPM1L WBP11 RPL13 ZWINT ALDOC BRI3BP CAPZA1 RSU1 GTF3C1 NME2 CDK11A SLC75A1 PLOD3 TM9SF2 ATP5PB EEF1A1 CALM2 SPMAP2L GTF2I ATP1A3 RPL7A NCAPG GLYR1 RPLP1 HARS1 SF3A3 MTO1 NOP16 ASNS CLPX HNRNPA1 DCTN1 NDE1 CCT5 NUP93 SEC61G SEPTIN8 NOC2L ALDH16A1 POLR1C SAFB ESYT1 C1QBP ATP2A1 LRRC59 MACROD1 PUF60 WDR3 KLC1 SAC3D1 TOP1MT TMEM109 WDR75 CPSF6 MFAP1 SQOR PRP4K ACLY OAS3 PDCD11 ECH1 EIF3A SEPTIN7 UBTF SELENOI AP1B1 ODF2 SERPINH1 MAT2A GAPDHS SF3B1 PES1 CCDC47 PKLR MTDH MED15 TUBG2 ESYT2 HNRNPCL1 TMBIM6 ACTN4 ATP5F1B EXOC7 PPL RPS4Y1 EXOSC6 FTSJ3 LSM4 ANAPC7 THOC2 ILF3 PPP2R2B CYC1 GOLT1B UBB MARK2 LAMB3 TRAM1 PKP3 MAPRE1 ALG9 EEF1A2 PDHA1 KNSTRN PRDX5 SEC22A NUP58 LSM12 CSTF2 TRIO SF3A2 CHD2 JUP C9 AURKB FLNA AIMP1 CDKN2AIP RGPD8 GAR1 PELP1 POM121C NCOA3 ATP13A1 POM121 CAPZA2 HSP90AA1 AGPAT5 EIF3B KIF5A MTA3 COPA MYH14 PIGQ UTRN PHF3 ACADVL PSPC1 KIF23 H1-10 COX5A CLASP2 NUSAP1 SSR3 SRSF5 RPL19 ALYREF PPP1CA HACD3 MTA2 ARPC2 ACACB RPS7 CDC20 HADH MRPL46 H2BC21 ABCF2 MTA1 DYNLL1 MICOS13 RPN2 SEPTIN11 DYNLL2 SCAF4 PDCD6 SLC30A6 PLOD1 MCM3AP MPHOSPH10 BPTF MTCH2 SYNM SMTN RPL10 ADAR NEDD1 ACTB EIF3M RFT1 GLUD2 HNRNPH3 KIF5C CTNNA1 GGCX EZR ORMDL1 PCID2 EIF1AY DYNC1H1 H2AC7 RPS15A POTEI PAXBP1 DHX9 LMAN2 DDX17 GPAT3 MVP NUP85 EIF2S3 PLRG1 SPTA1 PHF6 LMNB1 SHPRH EEF1B2 DAD1 ATAD1 RPS25 VIM ACOT13 COBLL1 TUBGCP4 ACSL3 SKIC2 PPP1CC SLC25A5 KIF4A PRC1 ACAT1 KHDRBS1 DDX3Y SLC25A11 SPTAN1 CDCA8 CUL3 ANXA5 HSPA8 CC2D1A SMC6 RAD21L1 VPS35 TAOK2 MRTO4 HACD2 KIAA0753 LONP1 SLC30A5 ATP5ME IFI16 GATAD2B TMEM43 PRR3 CLN6 PSMB2 GHITM MATR3 CCT6A PATL1 OPA1 NPM3 YWHAH RMP64 ZC3H4 SLC27A4 ERC2 RPS14 USP8 SNRNP200 CPSF1 INTS2 MAP2K3 TBK1 EIF6 CCDC146 ACTG2 PIK3R4 HMGB1 GOSR2 PIN4 PARVA DAP3 BUB3 CLDN12 RBM6 OLA1 CA2 PRPF38B RPN1 RAB11FIP2 UQCRQ RDX SPC25 CSNK2A2 NASP PRPF6 UTP3 FXR2 EIF5AL1 MISP HUWE1 TOP2B GSTK1 G3BP1 SPCS3 HMGA1 CCDC50 KIFC1 SLC16A1 HSP90B1 NAP1L1 SEH1L DNAJC8 FAM120C PRPH ASCC3 URB1 ATP1A1 NRM HADHA RPS6 RTCB VRK3 H2BC5 ZFC3H1 VPS37B EIF5A2 RNF213 CLIP1 BRD4 AFDN ARHGAP31 BZW1 NOP14 HMGB2 SPCS1 NDUFA12 RPL7L1 SDF2L1 STOML2 CHD8 CROCC CPSF7 TMT1A MYL6B NIPSNAP3A ABCB7 DNTTIP2 SRSF8 U2SURP NCKAP1L CPS1 DARS1 DDX42 HAUS6 PRRC2A ITPR1 CHPT1 VPS26A ACTN1 RPS27L ARPC1B GPAT4 H2BC13 CHD1L PABPC4 PFKL DNM1L PC RFC3 NOP10 ETAA1 RBM12B H2AC20 C4A PRDX4 SRPRA SRSF11 NDUFA2 FAM162A IMMT ROCK2 EMC4 RAB6A RPL36 MMGT1 RPS18 NDUFS8 DNM1 H2AC12 ETF1 MAFK SASS6 GTF2E2 CKAP5 PPIB ARL6IP5 GTF3C4 RNF214 PABPC1L CACTIN H2BC14 PTPRF YY1 RAVER1 MOV10 LBR PYCR1 RPL15 UBR5 RPS13 IBA57 EIF1AX SAMM50 MLEC DYNLRB2 SNRPE LEMD2 RHBDD2 PLEC UBE2S LMO7 PABPC4L NPM1 HSPA9 MYPN QSER1 HMMR VCL MRRF LMNB2 SYDE1 ARCN1 TUBG1 CCDC127 ORMDL2 MZT2A SEC16A H2BC17 RAD50 NHP2 RPL36AL SF1 DHX37 AP2A2 CR1L KIF11 NHSL3 NFIC BAG2 HSP90AB1 DNAJC9 ANP32B DEK CCT7 CFL1 H1-6 NUP88 STT3A EIF3E SLC35E1 S100A10 HNRNPA2B1 OSBPL8 MPLKIP NDUFA10 NIP7 DDB1 SSR2 NDUFAF2 RPS20 UQCRC2 RPS27A HSPA1A AIFM1 NDUFS1 AFG2B CDK6 XPO1 MYO1C ACTR2 TUBA4A TEX10 RPLP0 ACTC1 MACROH2A2 UBP1 SLC38A5 POTEJ ERMP1 RPL39 PARVB ALDOB UTP14A PIGX RPS12 SKIC3 CANX SMARCA2 CPEB4 EIF2S3B CSNK1A1 FMR1 JAGN1 NT5DC2 VAT1 SAMD1 DERL2 AP3B2 PPIP5K2 SLAIN2 RPL18A AGFG1 GPRC5A BAP1 HM13 PARP9 GTSE1 MEMO1 SYNE1 CSTF3 PDS5A PDIA6 SPOUT1 PRAF2 ORAI1 HNRNPA3 BCAS2 DNAJC17 DHX30 CHD4 SIPA1L1 DYNC1LI1 ACTR3 NTPCR UBAP2L RSRC2 WASHC5 RPL6 RPL23 CHD5 VRK1 BAIAP2L1 SSBP1 RUVBL1 COX15 MYL3 CCT2 RPF2 NUP155 UBXN11 AURKC YTHDF2 MARK3 RRBP1 IARS1 ILF2 DDRGK1 EPPK1 RPL27 NUFIP2 TOP2A LANCL1 PIGU IRS2 PSMD7 RPS27 POLD1 HDLBP ACOT9 RPL28 GTF2IRD2B PRPF3 TUBB2B EIF4B CEP170B NOP58 IQGAP3 CLK3 TUFM ALG3 RNF40 RTRAF DHODH AHCTF1 TMEM209 DIS3 INTS3 ABLIM1 TRMT112 HSPA1B SAFB2 SHMT2 ASPM H2AC1 PWP2 SBNO1 TNFAIP2 KHDRBS2 PHGDH NSUN5 ACTR1B VCP DIP2B RRP9 SRSF12 SRGAP1 SLC35F6 DDX52 SON SPEN PIGS DARS2 DERL1 RPL11 EDC4 TOR1AIP1 UBC SSRP1 DDX56 THOC3 PSRC1 H2AC21 CSPP1 CDC5L CSNK2A1 WARS2 RNF34 VDAC1 MTHFD1L IWS1 TRIM33 IKBIP AURKA TM9SF4 SLC3A2 SLC2A1 TMEM33 NUP153 SKIC8 DIPK2A TUBB8 EMC10 ENAH DNAJA4 EEF1E1 EXOC1 ATP5F1C SMC3 MT-ATP6 TANC1 EIF3I SLC35B2 IGF2BP2 TPM4 COPG2 PRKAR2A NOLC1 HNRNPU LEO1 ACSL4 RER1 H1-3 RPL14 KPNA5 LAMA5 H2AZ1 CDK13 TMEM126A HSD17B11 RCC2 TIMM50 PRPSAP1 PIGT RFC4 RPL24 POTEE RUVBL2 UBAC2 POLR2A CARS2 GNL3 GNL3L EIF3D C1QTNF4 MRE11 SNRPF MSN TSR1 FKBP15 ERC1 MED1 LMNA RPL3 PPP1R10 EEF1G ALB PABPC5 H2BC1 AGR3 CERS2 COX6C BCLAF1 EIF4A3 AP1S1 EMC3 NAP1L4 PAM16 ASPH SPTBN2 STRBP SURF4 CEPT1 TMCO5A ALG8 SIRT6 TPM3 RPLP2 NOP56 TJP1 UPF1 FAM50A TMPO RAD21 TMEM161A SYNPO TMEM161B PYCR2 NOMO1 STXBP1 PTDSS1 KIF2A RPS15 EMC7 SART1 DHCR24 SLC16A3 AGPAT2 RPRD2 RPL4 KIF5B NEFM ACACA DNM2 MRPL47 LRPPRC SDHA TAF5 CDC73 HNRNPD RPS3 PLEKHA5 PDS5B HK1 TTN RNF5 PIGG SERBP1 FLNB VPS52 VASP FEN1 SUMO1 PRDX2 MAD1L1 SNRPA PPIP5K1 COPE NUP62 GFPT1 PACSIN3 ATP1A2 DST CSNK1A1L LRRIQ1 CDK12 RBM25 F5 PQBP1 ITPR2 VTI1B ATAD3B MTMR12 TMTC3 FXR1 SET H2AZ2 SRRM2 NCEH1 HIGD1A EI24 SEC61B XRCC6 CDK16 SRRT CHCHD3 TP53BP2 COMMD2 GIT1 GTF2IRD2 TPM2 MRPS31 STOM VIRMA SNRNP70 DHX33 NIN PCF11 LRIF1 SPTBN4 RPS9 ACTR1A SLC16A6 TMED10 ATXN2L WDR43 MAP1S AP1G1 AIMP2 CCT4 CEP250 ANXA2 CPSF3 PRRC2B GAPDH MRPS22 SUMO4 SYNCRIP TCEA1 TUBB4B AKAP9 SLC67A1 MYO1F SEC23B EMG1 SUPT16H ARL6IP1 TUBB4A MAN1B1 LPCAT3 CAD BUD23 CLUH CPSF2 ERLIN2 RFC1 SEC22B SLC25A12 RBM5 ANP32D ATP2A3 SORD CCT3 CALM1 COPZ1 TARS2 ARPC3 YIPF6 TPR EIF4A1 NOL7 WDR82 OCIAD2 NIPBL ILK COPB2 SGPP1 PRRC2C DDX18 SLC25A13 SYMPK EIF3F SEC23A CIRBP MYH9 ANK2 SMAD4 RPS4Y2
